Paper: PMC5412348
Source: Rummagene, which extracts columns of genes from supplementary tables. Genes are given as human symbols even where the study used another organism, and not in the table's order.

Column: ijms-18-00764.nxml--Transporter
Caption: its main effects on drug transporter activity, localization and expression are consequently summarized in **Table 3**  Main effects of the reference protein kinase C (PKC) activator phorbol-12-myristate-13-acetate (PMA) on drug transporter activity, localization and/or expression. P-gp: P-glycoprotein; BSEP: bile salt export pump; MRP: multidrug resistance-associated protein; BCRP: breast cancer resistance protein; OATP: organic anion transporting polypeptide; OAT: organic anion transporter; NTCP: sodium-taurocholate co-transporting polypeptide; OCT: organic cation transporter; OCTN: organic cation transporter novel; ENT: equilibrative nucleoside transporter; PEPT: peptide transporterP-gpBSEPMRP2MRP3BCRPOATP1A2OATP1B1OATP1B3OATP2B1OAT1OAT3NTCPOCT1OCTN2ENT1PEPT1PEPT2
Genes (13): ABCB11 ABCC3 ABCG2 SLC10A1 SLC15A1 SLC15A2 SLC22A5 SLC22A8 SLC29A1 SLCO1A2 SLCO1B1 SLCO1B3 SLCO2B1
